Paper: PMC6199288
Gene lists read by software from the paper's tables and supplementary files (Rummagene). Names were converted to human gene symbols, whatever the organism studied; row order is not kept.

Column: 41467_2018_6557_MOESM3_ESM.xlsx-eRIC_UV_vs_-UV-gene_name; 41467_2018_6557_MOESM3_ESM.xlsx-RIC_UV_vs_-UV-gene_name; 41467_2018_6557_MOESM3_ESM.xlsx-Full_dataset-Gene_name
Caption: from two independent biological experiments each following the two different protocols were labeled by **1**  Supplementary Data 1
Genes (684): AARS1 AATF ABCE1 ABCF1 ABCF2 ACIN1 ADAR AGO2 AHNAK AKAP1 AKAP8 ALDOA ALKBH5 ALYREF ANKHD1 ANKRD17 ANXA2 AP3D1 API5 AQR ARCN1 ARHGDIB ARL6IP4 ARPP21 ASCC3 ATP5F1A ATP5F1B ATXN2 ATXN2L BCLAF1 BLMH BMS1 BOP1 BRIX1 BYSL BZW1 BZW2 C1QBP C1orf35 CAPRIN1 CARM1 CASC3 CCAR2 CCDC9 CCT2 CCT4 CEBPZ CELF1 CELF2 CEPT1 CHD1 CHD2 CHD3 CHERP CIRBP CKAP4 CLUH CMSS1 CNBP CNOT1 CORO1A CPEB1 CPSF6 CPSF7 CSDE1 CSTF2 CSTF2T DAZAP1 DCAF13 DCD DDX1 DDX10 DDX17 DDX18 DDX19A DDX21 DDX24 DDX27 DDX28 DDX31 DDX39A DDX39B DDX3X DDX42 DDX46 DDX47 DDX49 DDX5 DDX50 DDX51 DDX52 DDX54 DDX55 DDX56 DDX6 DDX60L DHX15 DHX16 DHX29 DHX30 DHX33 DHX36 DHX37 DHX57 DHX8 DHX9 DIAPH1 DIMT1 DIS3L2 DKC1 DNTTIP2 DRG1 DSC1 DSG1 DSP DYNC1H1 DZIP3 EBNA1BP2 EDF1 EEF1G EEF2 EFTUD2 EIF2A EIF2AK2 EIF2S1 EIF3A EIF3D EIF3E EIF3G EIF3L EIF4A1 EIF4A2 EIF4A3 EIF4B EIF4G1 EIF4G2 EIF4G3 EIF4H EIF5B ELAVL1 ENO1 EPRS1 ESF1 ESPL1 ESRP1 ETF1 EWSR1 EXOSC10 EXOSC9 EZR FAM120A FAM120C FARSA FARSB FASTKD1 FASTKD2 FASTKD4 FAU FBL FCF1 FLNB FMR1 FRG1 FTSJ3 FUBP1 FUBP3 FUS FXR1 FXR2 FYB1 FYTTD1 G3BP1 G3BP2 GAPDH GAR1 GART GDI2 GEMIN5 GIGYF2 GNL2 GNL3 GNL3L GP2 GPATCH4 GRSF1 GRWD1 GSDMA GSPT1 GTPBP4 H1-0 H1-10 H1-2 H1-4 H1-5 H2BC14 H4C1 HDLBP HEATR1 HELZ HERC5 HMGB1 HMGB2 HNRNPA0 HNRNPA1 HNRNPA2B1 HNRNPA3 HNRNPAB HNRNPC HNRNPD HNRNPDL HNRNPF HNRNPH1 HNRNPH2 HNRNPH3 HNRNPK HNRNPL HNRNPM HNRNPR HNRNPU HNRNPUL1 HNRNPUL2 HSD17B10 HSP90AA1 HSP90AB1 HSP90B1 HSPA5 HSPA8 HSPA9 HSPB1 HSPD1 IDH2 IFI16 IGF2BP1 IGF2BP2 IGF2BP3 ILF2 ILF3 IMP4 IMPDH2 IREB2 ISG15 JUP KHDRBS1 KHDRBS3 KHSRP KIF2A KPLCE KPNA2 KPRP KRI1 KRR1 LARP1 LARP4 LARP4B LARP7 LAS1L LCP1 LDHA LDHB LONP1 LRPPRC LRRC47 LSM14A LSM14B LSM2 LSM8 LUC7L3 LYAR MANF MAP1A MAP4 MAP4K4 MATR3 MBNL1 MCM3 MDH2 METAP1 METTL16 MEX3A MEX3B MEX3D MFAP1 MKI67 MKRN2 MORC2 MOV10 MPHOSPH10 MRM3 MRPL1 MRPL13 MRPL3 MRPL37 MRPL45 MRPS18A MRPS27 MRPS31 MRPS5 MSI2 MSN MTDH MTHFSD MTPAP MTREX MYBBP1A MYEF2 MYH9 NAA15 NACA NAT10 NCBP3 NEMF NFX1 NGDN NIFK NKRF NMD3 NMT1 NOA1 NOC2L NOC3L NOC4L NOL10 NOL11 NOL6 NOL8 NOL9 NOLC1 NOM1 NONO NOP14 NOP2 NOP56 NOP58 NOP9 NPM1 NSA2 NSUN2 NSUN5 NUCLEOLIN NUFIP2 NXF1 OTUD4 PA2G4 PABPC1 PABPC4 PABPN1 PAK1IP1 PARN PARP1 PARP12 PATL1 PCBP1 PCBP2 PDCD11 PDIA3 PDIA4 PES1 PFN1 PGK1 PHF5A PHF6 PHGDH PHRF1 PKM PLA2G1B PNN PNO1 PNPT1 POF1B POLDIP3 POLR2A POLR2B POLRMT PPAN PPIA PPIF PPIG PPRC1 PRDX1 PRDX2 PRKDC PRMT1 PRP4K PRPF31 PRPF38B PRPF40A PRPF8 PRRC2A PRRC2B PRRC2C PSPC1 PTBP1 PTBP2 PTBP3 PTCD2 PTCD3 PUF60 PUM1 PUM2 PUM3 PURA PURB PUS7 PWP2 QTRT1 R3HDM1 R3HDM2 RACK1 RALY RAN RAVER1 RBBP4 RBBP6 RBM10 RBM12 RBM12B RBM14 RBM15 RBM15B RBM19 RBM22 RBM25 RBM28 RBM3 RBM33 RBM34 RBM38 RBM39 RBM4 RBM45 RBM4B RBM5 RBM6 RBM8A RBMS1 RBMX RBMX2 RBMXL1 RC3H2 RCC2 RCL1 REXO4 RIOK1 RNF213 RNMT RNPS1 RPA1 RPF2 RPL10 RPL10A RPL11 RPL13 RPL13A RPL14 RPL15 RPL17 RPL18 RPL18A RPL19 RPL21 RPL22 RPL22L1 RPL23 RPL23A RPL24 RPL27 RPL27A RPL28 RPL29 RPL3 RPL30 RPL31 RPL32 RPL34 RPL35 RPL36 RPL36A RPL37 RPL4 RPL5 RPL6 RPL7 RPL7A RPL7L1 RPL8 RPLP0 RPN1 RPS11 RPS12 RPS13 RPS14 RPS15 RPS15A RPS16 RPS19 RPS2 RPS23 RPS24 RPS25 RPS28 RPS3 RPS3A RPS4X RPS5 RPS6 RPS7 RPS8 RPS9 RPSA RRBP1 RRP1 RRP12 RRP1B RRP8 RRS1 RSL1D1 RSRC2 RTCB RTF1 S100A8 SAFB SAFB2 SARNP SCAF11 SDAD1 SECISBP2L SERBP1 SERPINB12 SERPIND1 SF1 SF3A1 SF3A3 SF3B1 SF3B4 SFPQ SLTM SMG6 SND1 SNRNP200 SNRNP70 SNRPD1 SNRPD2 SNRPD3 SNRPE SNRPF SON SPEN SPTBN1 SRBD1 SRFBP1 SRP72 SRPK1 SRPK2 SRRM1 SRRM2 SRRT SRSF1 SRSF10 SRSF11 SRSF2 SRSF3 SRSF4 SRSF5 SRSF6 SRSF7 SRSF8 SRSF9 SSB SSBP1 SSRP1 STAU1 STAU2 STRAP STRBP SUGP2 SUMO1 SUPT16H SUPT5H SUPT6H SUPV3L1 SURF6 SYNCRIP TAF15 TARDBP TBL3 TCEA1 TCERG1 TCOF1 TDRD3 TENT4B TEX10 TGM1 THRAP3 TIA1 TIAL1 TKT TLN1 TNPO1 TNRC6B TOP1 TOP2A TOP2B TOP3B TRA2A TRA2B TRAP1 TRIM25 TRIM28 TRIM56 TRIP12 TRMT1L TRMT2A TRNAU1AP TTF1 TUBA1B TUBB TUFM TUT4 TUT7 TXN U2AF2 U2SURP UBA1 UBA52 UBAP2 UBAP2L UBTF UFL1 UNK UPF1 UPF2 UPF3B URB1 URB2 USP10 USP36 UTP11 UTP14A UTP15 UTP18 UTP20 UTP25 UTP4 UTP6 VCP WDR1 WDR3 WDR36 WDR43 WDR46 WDR75 XPO5 XRCC5 XRCC6 XRN1 XRN2 YARS1 YBX1 YBX2 YBX3 YLPM1 YTHDC1 YTHDC2 YTHDF1 YTHDF2 YTHDF3 ZC3H11A ZC3H14 ZC3H15 ZC3H18 ZC3H7A ZC3H7B ZC3HAV1 ZCCHC3 ZCCHC7 ZFR ZNF106 ZNF277 ZNF326 ZNF598 ZNF622 ZNF638 ZNFX1 ZRANB2

Column: 41467_2018_6557_MOESM3_ESM.xlsx-eRIC_unique_hits_n_97-gene_name
Caption: from two independent biological experiments each following the two different protocols were labeled by **1**  Supplementary Data 1
Genes (92): ALDOA ANXA2 AP3D1 ATP5F1A ATP5F1B BLMH CHD1 CHD2 CHD3 CKAP4 CSTF2T DCD DDX46 DHX16 DHX30 DSC1 DSG1 DZIP3 EDF1 EIF4G1 EPRS1 ESPL1 EWSR1 GAPDH GP2 GSDMA H2BC14 H4C1 HSD17B10 HSP90B1 HSPA5 HSPA9 HSPB1 HSPD1 IDH2 IFI16 IMPDH2 JUP KPLCE KPRP LDHA LDHB LUC7L3 MAP1A MORC2 MRPL13 NKRF PDCD11 PDIA3 PGK1 PHRF1 PKM PLA2G1B POF1B PPIF PPRC1 PRDX2 PRP4K PRPF8 QTRT1 RPL17 RPL19 RPL28 RPL29 RPL35 RPS19 RPS25 RSRC2 S100A8 SERPINB12 SNRPD1 SNRPD2 SNRPD3 SNRPE SON SRBD1 SRRM1 SRRM2 SRSF11 SUMO1 SUPT5H TGM1 TOP2A TOP2B TOP3B TRAP1 TRIM56 TUFM U2SURP UBA52 YLPM1 ZNF106

Column: 41467_2018_6557_MOESM3_ESM.xlsx-Diff_enriched_hits_n_144-gene_name
Caption: from two independent biological experiments each following the two different protocols were labeled by **1**  Supplementary Data 1
Genes (142): AP3D1 BLMH BYSL CCDC9 CELF2 CHD1 CHD2 CHD3 CSTF2 DCAF13 DDX17 DDX21 DDX27 DDX39B DHX16 DHX30 DHX33 DZIP3 EBNA1BP2 EIF2AK2 EIF4G1 EIF4G3 ELAVL1 ESPL1 EWSR1 FARSA FMR1 FUBP1 FUS FYTTD1 G3BP2 GAR1 GNL2 GSDMA H1-5 HNRNPA2B1 HNRNPA3 HNRNPAB HNRNPD HNRNPDL HNRNPF HNRNPH1 HNRNPH2 HNRNPH3 HNRNPM HNRNPUL2 IFI16 ILF2 IMP4 IREB2 ISG15 KHDRBS1 KHSRP LARP1 LDHA MAP1A MEX3A MEX3B MKRN2 MORC2 MRPS5 MTPAP NKRF NOC2L NOL11 NOL9 NONO NOP14 NOP58 NOP9 NPM1 NSA2 NXF1 OTUD4 PABPC1 PABPC4 PARN PDCD11 PHGDH PHRF1 PKM PPAN PPIG PRP4K PRPF38B PRPF8 PRRC2C PSPC1 PTBP1 PUF60 QTRT1 RBM12 RBM25 RPF2 RPL14 RPL22 RPL22L1 RPL34 RPL4 RPL5 RPL8 RPS11 RPS2 RPS5 RSL1D1 SERPINB12 SF1 SF3B4 SFPQ SNRPD1 SNRPD2 SNRPD3 SNRPE SON SRBD1 SRRM1 SRRM2 SRSF11 SRSF4 SRSF6 SRSF9 STRBP SUMO1 SUPT5H SURF6 TAF15 TOP1 TOP2A TOP2B TOP3B TRIM56 TRNAU1AP UTP14A UTP15 UTP25 UTP4 WDR75 YLPM1 ZC3H11A ZC3H14 ZC3H15 ZNF106

Column: 41467_2018_6557_MOESM4_ESM.xlsx-eRIC-RIC_hits-Protein
Caption: 710 RBPs in dimethyl sulfoxide (DMSO; vehicle)- and DMOG-treated cells, respectively, while 673 and 66**2**  Supplementary Data 2
Genes (82): ARPP21 BZW1 BZW2 CAPRIN1 CHERP CPSF6 DDX28 DDX39B DDX3X DHX16 EIF3A EIF3D EIF3G EIF4A1 EIF4A2 EIF4A3 EIF4B EIF4G2 EIF4H ETF1 EZR FASTKD2 FASTKD4 FXR1 FXR2 G3BP1 G3BP2 GRSF1 HDLBP ILF2 KRR1 LARP1 LRPPRC MACROH2A1 MKI67 MRPL1 MRPL39 NGDN PCBP1 PHRF1 PNPT1 POLRMT PPIE PPIL4 PRMT1 PUF60 PUM1 PUS1 R3HDM1 R3HDM2 RACK1 RBM12 RPL30 RPS23 RPS4X RPS9 RTCB SARNP SERBP1 SF3B2 SLIRP SPTBN1 SRSF1 SRSF4 SRSF7 SUPT5H SUPT6H TACO1 TCOF1 THRAP3 TNPO1 TOP3B TRA2A TRANK1 TRIM25 TRNAU1AP TSN UPF1 USP10 UTP20 YTHDF3 ZNFX1

Column: 41467_2018_6557_MOESM4_ESM.xlsx-eRIC_DMSO_UV_vs_-UV-gene_name; 41467_2018_6557_MOESM4_ESM.xlsx-eRIC_DMOG_UV_vs_-UV-gene_name; 41467_2018_6557_MOESM4_ESM.xlsx-eRIC__UV_DMOG_vs_DMSO-gene_name; 41467_2018_6557_MOESM4_ESM.xlsx-RIC_DMSO_UV_vs_-UV-gene_name; 41467_2018_6557_MOESM4_ESM.xlsx-RIC_DMOG_UV_vs_-UV-gene_name; and 1 more
Caption: 710 RBPs in dimethyl sulfoxide (DMSO; vehicle)- and DMOG-treated cells, respectively, while 673 and 66**2**  Supplementary Data 2
Genes (709): AATF ABCF1 ABCF2 ACIN1 ADAR AGO1 AGO2 AGO3 AHNAK AKAP1 AKAP8 AKAP8L ALDOA ALYREF ANKHD1 ANKRD17 ANXA6 AP3D1 API5 APOBEC3F AQR ARHGEF1 ARHGEF6 ARPP21 ASCC3 ATXN2 ATXN2L BAZ1A BAZ1B BCLAF1 BMS1 BOP1 BRIX1 BUB3 BUD13 BYSL BZW1 BZW2 CAD CAPRIN1 CAPZB CASC3 CCAR2 CCDC124 CCDC137 CCDC59 CCDC9 CCT8 CDC40 CDC5L CEBPZ CELF1 CELF2 CHD1 CHD2 CHERP CIRBP CKAP5 CLUH CMSS1 CMTR2 CNBP CNOT1 CNOT4 CORO1A CPEB1 CPEB4 CPSF6 CPSF7 CSDE1 CSTF2 CSTF2T CTIF DAZAP1 DCAF13 DDX1 DDX10 DDX17 DDX18 DDX19A DDX21 DDX24 DDX27 DDX28 DDX31 DDX39A DDX39B DDX3X DDX42 DDX46 DDX47 DDX49 DDX5 DDX50 DDX51 DDX52 DDX54 DDX55 DDX56 DDX6 DDX60L DEK DHX15 DHX16 DHX29 DHX30 DHX33 DHX36 DHX37 DHX57 DHX8 DHX9 DIAPH1 DIMT1 DIS3L2 DKC1 DNAJA1 DNAJC2 DNMT1 DNTTIP2 DRG1 DSG1 DYNC1H1 DZIP3 EBNA1BP2 EDF1 EEF1G EEF2 EFTUD2 EIF2A EIF2AK2 EIF2S1 EIF2S2 EIF3A EIF3B EIF3D EIF3E EIF3G EIF3L EIF4A1 EIF4A2 EIF4A3 EIF4B EIF4ENIF1 EIF4G1 EIF4G2 EIF4G3 EIF4H EIF5B ELAVL1 ELOA EMG1 ENO1 EPRS1 ERI1 ERI3 ESF1 ESPL1 ESRP1 ETF1 EWSR1 EXOSC10 EZR FAM111A FAM120A FAM120C FAM133B FARSB FASTKD1 FASTKD2 FASTKD4 FASTKD5 FBL FIP1L1 FLNA FMR1 FTSJ3 FUBP1 FUBP3 FUS FXR1 FXR2 FYB1 FYTTD1 G3BP1 G3BP2 GAR1 GDI2 GEMIN5 GIGYF2 GNL2 GNL3 GNL3L GPATCH4 GRSF1 GSPT1 GTPBP1 GTPBP4 H1-0 H1-10 H1-3 H1-4 H1-5 H4C1 HDLBP HEATR1 HELZ HELZ2 HERC5 HLTF HMGA1 HMGB1 HMGB2 HMGN1 HNRNPA0 HNRNPA1 HNRNPA2B1 HNRNPA3 HNRNPAB HNRNPC HNRNPD HNRNPDL HNRNPF HNRNPH1 HNRNPH2 HNRNPH3 HNRNPK HNRNPL HNRNPM HNRNPR HNRNPU HNRNPUL1 HNRNPUL2 HP1BP3 HSP90AB1 HSPA5 HSPA8 HSPA9 HSPD1 HTATSF1 IFI16 IGF2BP1 IGF2BP2 IGF2BP3 IK ILF2 ILF3 IMP3 IMP4 KDM2B KHDRBS1 KHSRP KIF1B KIF2A KIF2C KNOP1 KPNA2 KRI1 KRR1 KTN1 LARP1 LARP1B LARP4 LARP4B LARP7 LAS1L LCP1 LDHB LLPH LRPPRC LRRC47 LRRC59 LSM14A LSM14B LUC7L3 LYAR MACF1 MACROH2A1 MAGED1 MANF MAP1A MAP3K20 MAP4 MARF1 MATR3 MBNL3 METTL16 MEX3A MEX3B MEX3C MEX3D MFAP1 MKI67 MKRN2 MKRN3 MOV10 MPHOSPH10 MRM3 MRPL1 MRPL2 MRPL3 MRPL37 MRPL39 MRPS5 MRPS9 MRTO4 MSI2 MSN MTDH MTHFSD MTIF2 MTPAP MTREX MYBBP1A MYEF2 MYH9 NAA15 NAT10 NCBP1 NCBP3 NCOA5 NEMF NFX1 NFXL1 NGDN NIFK NKRF NOA1 NOC2L NOC3L NOC4L NOL10 NOL11 NOL6 NOL7 NOL8 NOL9 NOLC1 NOM1 NONO NOP14 NOP16 NOP2 NOP53 NOP56 NOP58 NOP9 NPM1 NSA2 NSD1 NSUN2 NSUN5 NUCLEOLIN NUFIP2 NXF1 OTUD4 P4HB PA2G4 PABPC1 PABPC4 PABPN1 PAN3 PARP1 PARP12 PATL1 PCBP1 PCBP2 PCF11 PDCD11 PES1 PGK1 PHF5A PHF6 PHRF1 PINX1 PKM PNN PNO1 PNPT1 POLDIP3 POLR1E POLR2A POLRMT PPAN PPIA PPIE PPIG PPIL4 PPP1R10 PPRC1 PRDX1 PRKDC PRKRA PRMT1 PRP4K PRPF3 PRPF38A PRPF40A PRPF8 PRRC2A PRRC2B PRRC2C PSPC1 PTBP1 PTBP3 PTCD2 PTCD3 PTPN6 PUF60 PUM1 PUM2 PUM3 PURA PURB PURG PUS1 R3HDM1 R3HDM2 RACK1 RALY RAN RAVER1 RBBP6 RBM10 RBM12 RBM12B RBM14 RBM15 RBM15B RBM17 RBM19 RBM22 RBM25 RBM26 RBM28 RBM3 RBM33 RBM34 RBM38 RBM39 RBM45 RBM5 RBM6 RBM8A RBMS1 RBMS2 RBMX RC3H1 RC3H2 RCC2 REXO4 RNF213 RNMT RNPS1 RPF1 RPF2 RPL10A RPL13 RPL13A RPL14 RPL15 RPL17 RPL18 RPL18A RPL19 RPL21 RPL22 RPL22L1 RPL23 RPL23A RPL24 RPL26 RPL27 RPL27A RPL28 RPL29 RPL3 RPL30 RPL31 RPL32 RPL34 RPL35 RPL35A RPL36 RPL37 RPL4 RPL5 RPL6 RPL7 RPL7A RPL7L1 RPL8 RPN1 RPS10 RPS11 RPS14 RPS15 RPS18 RPS19 RPS2 RPS20 RPS23 RPS24 RPS26 RPS28 RPS3 RPS3A RPS4X RPS5 RPS6 RPS7 RPS8 RPS9 RPSA RRBP1 RRP1 RRP12 RRP15 RRP1B RRP36 RRP8 RRP9 RRS1 RSL1D1 RSRC2 RTCB SAFB SAFB2 SAP18 SARNP SART3 SCAPER SDAD1 SECISBP2 SECISBP2L SERBP1 SERPIND1 SF1 SF3A1 SF3A3 SF3B1 SF3B2 SF3B4 SFPQ SLIRP SLTM SMG1 SMG6 SND1 SNRNP200 SNRNP70 SNRPB SNRPD1 SNRPD2 SNRPD3 SNW1 SON SPATS2L SPEN SPTBN1 SPTY2D1 SRBD1 SRFBP1 SRP54 SRP72 SRPK1 SRPK2 SRPRA SRRM1 SRRM2 SRRT SRSF1 SRSF10 SRSF11 SRSF2 SRSF3 SRSF4 SRSF5 SRSF6 SRSF7 SRSF9 SSB SSBP1 SSRP1 STAU1 STAU2 STRAP STRBP STT3A SUGP2 SUMO1 SUPT16H SUPT5H SUPT6H SUPV3L1 SURF6 SYNCRIP TACO1 TAF15 TARDBP TBL3 TCERG1 TCOF1 TDRD3 TDRD7 TENT4B TEX10 THRAP3 TIA1 TIAL1 TMA7 TMSB4X TNPO1 TNRC6A TNRC6B TOP1 TOP2A TOP2B TOP3B TRA2A TRA2B TRANK1 TRIM25 TRIM56 TRIP12 TRMT1L TRMT2A TRNAU1AP TSLIG3B TSN TSR1 TTF1 TTN TUBB TUT4 TUT7 TXN U2AF2 U2SURP UBA1 UBAP2 UBAP2L UBTF UFL1 UHRF1 UNK UPF1 UPF2 UPF3B URB1 URB2 USP10 USP36 USP42 UTP11 UTP14A UTP15 UTP18 UTP20 UTP25 UTP3 UTP4 VIRMA WDR3 WDR33 WDR36 WDR43 WDR46 WDR75 WDR82 XPO5 XRCC5 XRCC6 XRN1 XRN2 YBX1 YBX2 YBX3 YLPM1 YTHDC1 YTHDC2 YTHDF1 YTHDF2 YTHDF3 ZC3H11A ZC3H13 ZC3H14 ZC3H15 ZC3H18 ZC3H4 ZC3H7A ZC3H7B ZC3H8 ZC3HAV1 ZCCHC17 ZCCHC3 ZCCHC7 ZCCHC8 ZCCHC9 ZFP36L2 ZFR ZNF106 ZNF277 ZNF326 ZNF598 ZNF622 ZNF638 ZNFX1 ZRANB2

Column: 41467_2018_6557_MOESM4_ESM.xlsx-Full_dataset-Gene_name
Caption: 710 RBPs in dimethyl sulfoxide (DMSO; vehicle)- and DMOG-treated cells, respectively, while 673 and 66**2**  Supplementary Data 2
Genes (908): AATF ABCE1 ABCF1 ABCF2 ABT1 ACAP1 ACIN1 ACOT7 ADAR AGO1 AGO2 AGO3 AHNAK AHSA1 AKAP1 AKAP8 AKAP8L ALDOA ALKBH5 ALYREF ANKHD1 ANKRD17 ANKZF1 ANXA2 ANXA6 AP3D1 API5 APOBEC3D APOBEC3F AQR ARHGDIB ARHGEF1 ARHGEF6 ARPP21 ASCC2 ASCC3 ATP5F1A ATP5IF1 ATXN2 ATXN2L BAZ1A BAZ1B BCLAF1 BLM BLMH BMS1 BOP1 BRIX1 BUB3 BUD13 BYSL BZW1 BZW2 C1orf35 CAD CAPRIN1 CAPZB CARMIL2 CASC3 CCAR2 CCDC124 CCDC137 CCDC59 CCDC86 CCDC9 CCT2 CCT8 CDC40 CDC5L CEBPZ CELF1 CELF2 CHD1 CHD2 CHD4 CHERP CHTOP CIRBP CKAP4 CKAP5 CLUH CMSS1 CMTR2 CNBP CNOT1 CNOT4 CORO1A CPEB1 CPEB3 CPEB4 CPNE1 CPSF6 CPSF7 CSDE1 CSTF1 CSTF2 CSTF2T CTIF DAZAP1 DBNL DCAF13 DCD DDX1 DDX10 DDX17 DDX18 DDX19A DDX21 DDX24 DDX27 DDX28 DDX31 DDX39A DDX39B DDX3X DDX3Y DDX42 DDX46 DDX47 DDX49 DDX5 DDX50 DDX51 DDX52 DDX54 DDX55 DDX56 DDX6 DDX60 DDX60L DEK DHX15 DHX16 DHX29 DHX30 DHX33 DHX34 DHX36 DHX37 DHX57 DHX8 DHX9 DIAPH1 DIDO1 DIMT1 DIS3L2 DKC1 DNAJA1 DNAJC2 DNAJC9 DNMT1 DNTTIP2 DOCK2 DPYSL2 DRG1 DSG1 DSP DUT DYNC1H1 DZIP3 EBNA1BP2 EDF1 EEF1G EEF2 EFTUD2 EIF1AX EIF2A EIF2AK2 EIF2S1 EIF2S2 EIF3A EIF3B EIF3D EIF3E EIF3G EIF3H EIF3J EIF3L EIF4A1 EIF4A2 EIF4A3 EIF4B EIF4ENIF1 EIF4G1 EIF4G2 EIF4G3 EIF4H EIF5B ELAC2 ELAVL1 ELMO1 ELOA EMG1 ENO1 EPRS1 ERAL1 ERI1 ERI3 ESF1 ESPL1 ESRP1 ETF1 EWSR1 EXOSC10 EXOSC9 EZR FAM111A FAM111B FAM120A FAM120C FAM133B FANCI FARSA FARSB FASN FASTKD1 FASTKD2 FASTKD4 FASTKD5 FAU FBL FBLL1 FCF1 FEN1 FERMT3 FIP1L1 FLNA FLNB FMR1 FTSJ3 FUBP1 FUBP3 FUS FXR1 FXR2 FYB1 FYTTD1 G3BP1 G3BP2 GAPDH GAR1 GDI2 GEMIN5 GGCT GIGYF2 GNL2 GNL3 GNL3L GPATCH4 GRAP2 GRB2 GRSF1 GRWD1 GSPT1 GTPBP1 GTPBP4 GUF1 H1-0 H1-10 H1-2 H1-3 H1-4 H1-5 H4C1 HBS1L HDLBP HEATR1 HEATR6 HECA HELZ HELZ2 HERC5 HLTF HMGA1 HMGB1 HMGB2 HMGB3 HMGN1 HMGN3 HNRNPA0 HNRNPA1 HNRNPA2B1 HNRNPA3 HNRNPAB HNRNPC HNRNPD HNRNPDL HNRNPF HNRNPH1 HNRNPH2 HNRNPH3 HNRNPK HNRNPL HNRNPM HNRNPR HNRNPU HNRNPUL1 HNRNPUL2 HP1BP3 HSP90AB1 HSPA5 HSPA8 HSPA9 HSPD1 HTATSF1 IBTK IDH2 IFI16 IFIT5 IGF2BP1 IGF2BP2 IGF2BP3 IGHMBP2 IK ILF2 ILF3 IMP3 IMP4 IREB2 ISG20L2 JUP KDM2B KHDRBS1 KHDRBS3 KHNYN KHSRP KIF1B KIF1C KIF2A KIF2C KIN KNOP1 KPNA2 KPNB1 KRI1 KRR1 KTN1 LARP1 LARP1B LARP4 LARP4B LARP7 LAS1L LASP1 LBR LCP1 LDHB LLPH LMNB1 LONP1 LRPPRC LRRC47 LRRC59 LSG1 LSM12 LSM14A LSM14B LSM2 LSM8 LTV1 LUC7L3 LYAR MACF1 MACROH2A1 MAGED1 MAGOHB MANF MAP1A MAP1S MAP3K20 MAP4 MAP4K4 MARF1 MATR3 MBNL1 MBNL3 MDH1 MDH2 MDN1 METAP1 METTL16 MEX3A MEX3B MEX3C MEX3D MFAP1 MKI67 MKRN2 MKRN3 MORC2 MOV10 MPHOSPH10 MRM1 MRM3 MRPL1 MRPL13 MRPL19 MRPL2 MRPL24 MRPL3 MRPL37 MRPL39 MRPL45 MRPL48 MRPS11 MRPS27 MRPS28 MRPS31 MRPS5 MRPS9 MRTO4 MSI2 MSN MTDH MTHFSD MTIF2 MTPAP MTREX MYBBP1A MYCBP2 MYEF2 MYH9 NAA15 NACA NAP1L4 NARS1 NAT10 NCBP1 NCBP2 NCBP3 NCOA5 NEMF NFX1 NFXL1 NGDN NHP2 NIFK NKRF NMD3 NMT1 NOA1 NOC2L NOC3L NOC4L NOL10 NOL11 NOL6 NOL7 NOL8 NOL9 NOLC1 NOM1 NONO NOP14 NOP16 NOP2 NOP53 NOP56 NOP58 NOP9 NPM1 NPM3 NSA2 NSD1 NSUN2 NSUN5 NUCLEOLIN NUFIP2 NXF1 OTUD4 P4HB PA2G4 PABPC1 PABPC4 PABPN1 PAK1IP1 PAN2 PAN3 PARN PARP1 PARP12 PARP2 PATL1 PCBP1 PCBP2 PCBP3 PCF11 PDCD11 PEBP1 PES1 PFN1 PGK1 PHF5A PHF6 PHRF1 PINX1 PKM PNN PNO1 PNPT1 POLDIP3 POLR1E POLR2A POLR2B POLRMT POP1 PPAN PPHLN1 PPIA PPIE PPIG PPIL4 PPP1R10 PPRC1 PRDX1 PRKDC PRKRA PRMT1 PRP4K PRPF3 PRPF31 PRPF38A PRPF38B PRPF40A PRPF8 PRRC2A PRRC2B PRRC2C PSIP1 PSPC1 PTBP1 PTBP2 PTBP3 PTCD2 PTCD3 PTPN6 PUF60 PUM1 PUM2 PUM3 PURA PURB PURG PUS1 PUS7 PWP2 R3HDM1 R3HDM2 RACK1 RALY RAN RARS1 RAVER1 RAVER2 RBBP4 RBBP6 RBM10 RBM12 RBM12B RBM14 RBM15 RBM15B RBM17 RBM19 RBM22 RBM25 RBM26 RBM27 RBM28 RBM3 RBM33 RBM34 RBM38 RBM39 RBM4 RBM45 RBM5 RBM6 RBM8A RBMS1 RBMS2 RBMX RBMX2 RBMXL1 RC3H1 RC3H2 RCC2 RCL1 REXO4 RFC1 RIOK1 RMP64 RNASEL RNF10 RNF213 RNMT RNPS1 RO60 RPA1 RPF1 RPF2 RPL10 RPL10A RPL11 RPL13 RPL13A RPL14 RPL15 RPL17 RPL18 RPL18A RPL19 RPL21 RPL22 RPL22L1 RPL23 RPL23A RPL24 RPL26 RPL27 RPL27A RPL28 RPL29 RPL3 RPL30 RPL31 RPL32 RPL34 RPL35 RPL35A RPL36 RPL36A RPL37 RPL4 RPL5 RPL6 RPL7 RPL7A RPL7L1 RPL8 RPN1 RPS10 RPS11 RPS12 RPS13 RPS14 RPS15 RPS15A RPS16 RPS17 RPS18 RPS19 RPS19BP1 RPS2 RPS20 RPS23 RPS24 RPS26 RPS27 RPS27A RPS28 RPS3 RPS3A RPS4X RPS5 RPS6 RPS7 RPS8 RPS9 RPSA RRBP1 RRP1 RRP12 RRP15 RRP1B RRP36 RRP8 RRP9 RRS1 RSBN1L RSL1D1 RSRC2 RTCB RTF1 SAFB SAFB2 SAP18 SARNP SART1 SART3 SBDS SCAF11 SCAPER SDAD1 SEC63 SECISBP2 SECISBP2L SERBP1 SERPIND1 SERPINI2 SETD2 SF1 SF3A1 SF3A3 SF3B1 SF3B2 SF3B4 SFPQ SLC25A5 SLIRP SLTM SMC2 SMG1 SMG6 SMG7 SND1 SNRNP200 SNRNP70 SNRPA SNRPB SNRPD1 SNRPD2 SNRPD3 SNW1 SON SP100 SPATS2L SPEN SPTBN1 SPTY2D1 SRBD1 SRFBP1 SRP54 SRP72 SRPK1 SRPK2 SRPRA SRRM1 SRRM2 SRRT SRSF1 SRSF10 SRSF11 SRSF2 SRSF3 SRSF4 SRSF5 SRSF6 SRSF7 SRSF9 SSB SSBP1 SSRP1 STAU1 STAU2 STRAP STRBP STT3A STT3B SUB1 SUGP2 SUMO1 SUMO2 SUMO3 SUPT16H SUPT5H SUPT6H SUPV3L1 SURF6 SYNCRIP TACO1 TAF15 TARDBP TBL3 TCERG1 TCOF1 TCP1 TDRD3 TDRD7 TENT4B TERT TEX10 THRAP3 THUMPD3 TIA1 TIAL1 TKT TLN1 TMA7 TMPO TMSB4X TNPO1 TNPO2 TNRC6A TNRC6B TNRC6C TOP1 TOP2A TOP2B TOP3B TRA2A TRA2B TRANK1 TRIM25 TRIM56 TRIP12 TRMT1L TRMT2A TRMT6 TRNAU1AP TRO TRUB1 TRUB2 TSLIG3A TSLIG3B TSN TSNAX TSR1 TTF1 TTLL12 TTN TUBB TUFM TUT4 TUT7 TXN U2AF2 U2SURP UBA1 UBAP2 UBAP2L UBTF UFL1 UHRF1 UNK UPF1 UPF2 UPF3B URB1 URB2 USP10 USP36 USP42 UTP11 UTP14A UTP15 UTP18 UTP20 UTP23 UTP25 UTP3 UTP4 UTP6 VIRMA WDR1 WDR3 WDR33 WDR36 WDR43 WDR46 WDR55 WDR6 WDR75 WDR82 WDR89 XPO5 XRCC5 XRCC6 XRN1 XRN2 YARS1 YBX1 YBX2 YBX3 YLPM1 YTHDC1 YTHDC2 YTHDF1 YTHDF2 YTHDF3 YWHAZ ZC3H11A ZC3H13 ZC3H14 ZC3H15 ZC3H18 ZC3H4 ZC3H7A ZC3H7B ZC3H8 ZC3HAV1 ZCCHC17 ZCCHC3 ZCCHC7 ZCCHC8 ZCCHC9 ZFC3H1 ZFP36L2 ZFR ZNF106 ZNF142 ZNF277 ZNF326 ZNF598 ZNF622 ZNF638 ZNFX1 ZRANB2
